Paper: PMC7607169 (part 2 of 2)
Source: Rummagene, which extracts columns of genes from supplementary tables. Genes are given as human symbols even where the study used another organism, and not in the table's order.

Column: MOL2-14-2727-s002.xlsx-Outliers_vs_Rest-Gene_Symbol
Caption: samples. Noteworthy, a number of DLX genes (DLX1, DLX2, and DLX5; Tables S6 and **S7**)  Table S7. Genelist of glioblastoma and chromosome localization  Click here for additional data file
Genes (86): ADAM10, ADAM9, ADIRF, AKAP14, BCAT1, CALU, CAPSL, CDH2, CDKL2, CDS1, CDYL2, CELF6, CFAP276, CFAP70, CNIH3, COL4A1, COL4A2, CRTAC1, DNM3, DRC11, DUSP6, ELAPOR1, ENTREP2, EPB41L1, FABP7, FAM81B, FARP1, FJX1, FSD1L, FZD5, GABRG1, GAP43, GRIN3A, GSTM3, GSTM5, HOATZ, HPCAL4, HRH1, IGFBP2, KCNAB2, KCNJ3, KIAA0319, KSR2, LAMA4, LDB3, LMAN1, LRRC7, NEDD9, NMNAT2, NT5E, NTS, PCDHGC3, PHLDA1, PLCXD3, POU2AF3, PPP4R4, PRRT2, RAB11FIP4, RELN, RHOJ, RIMS3, ROPN1L, SCN3B, SEMA4D, SERPINE2, SH3GL3, SLC22A15, SLX4IP, SPMIP6, SPRED1, SPRY1, STK17A, SUPT16H, SYNPO2, SYT9, TBC1D30, TENT5A, TLCD4, TMEM259, TNFAIP6, TOGARAM2, TPM3, TPM4, TPPP, TRIB2, VEGFA

Column: MOL2-14-2727-s002.xlsx-CI_2_group_-_Median_vs_high_and-Gene_Symbol
Caption: samples. Noteworthy, a number of DLX genes (DLX1, DLX2, and DLX5; Tables S6 and **S7**)  Table S7. Genelist of glioblastoma and chromosome localization  Click here for additional data file
Genes (1179): A4GNT, AAAS, ABHD15, ABHD17C, ABHD2, ABI1, ACLY, ACOD1, ACSL3, ACSM5, ACTN4, ACVR1B, ADAM7, ADAMTS8, ADAMTS9, ADCY7, ADD1, ADGRE1, ADGRG1, ADGRG2, ADGRG4, ADH7, ADM, ADORA3, ADRB2, ADTRP, AFF3, AGMAT, AGPS, AIF1, AK3, AKAP12, AKAP8, AKR1A1, AKR1C2, AKR1D1, AKT1S1, AKT2, ALCAM, ALPK1, AMBN, ANAPC16, ANGPTL7, ANHX, ANKEF1, ANKFY1, ANKLE2, ANKRD11, ANKRD17, ANKRD22, ANKRD44, ANXA7, AOAH, AP1M1, APC2, APLF, APOBEC2, APOBEC3D, APOH, ARAP3, ARFGAP1, ARFGAP2, ARHGAP15, ARHGDIA, ARL11, ARL5A, ARMH3, ARPC2, ART3, ARV1, ATF4, ATG4A, ATG4B, ATG4D, ATP10B, ATP11A, ATP13A4, ATP2A2, ATP5F1D, ATP5ME, ATP5MK, ATP6V0D2, ATP6V1B1, ATP8B4, ATP9B, ATXN2L, ATXN7L3B, AZI2, B3GALT1, BABAM1, BAIAP2, BANF1, BBIP1, BBS1, BCHE, BEAN1, BICD1, BIN2, BLNK, BLOC1S2, BLOC1S3, BMERB1, BMP2K, BNC2, BPI, BRD4, BRSK1, BSG, BTBD2, BTK, C19orf53, C1QB, C1QTNF12, C1orf21, C20orf203, C3AR1, C6orf132, C7orf33, C8orf58, C9orf72, C9orf78, C9orf85, CABIN1, CACNA2D2, CACNG4, CACNG7, CALCB, CALCOCO1, CALHM3, CALHM6, CALML4, CAMKK2, CANX, CAPNS1, CARM1, CATSPERB, CATSPERT, CC2D1A, CCDC120, CCDC124, CCDC142, CCDC170, CCDC174, CCDC184, CCDC60, CCDC69, CCDC71, CCDC82, CCL28, CCL5, CCND2, CCR2, CCR5, CCRL2, CD2, CD247, CD27, CD300LB, CD3E, CD52, CD55, CD68, CD69, CD79B, CD99L2, CDC42EP1, CDH10, CDH2, CDK14, CDK16, CDK17, CDKN2B, CDRT15L2, CDY1, CEACAM21, CEBPA, CEBPZOS, CELF1, CENPT, CEP126, CFAP68, CFAP99, CFD, CFHR5, CHCHD2, CHKA, CHMP1A, CHRM4, CHST8, CHUK, CIAO2A, CIART, CIROZ, CIRSR, CLDN20, CLEC4A, CLIP3, CLPP, CLPTM1, CMKLR1, CMTM1, CMTM7, CNKSR3, CNOT4, CNTRL, COBLL1, COL25A1, COL4A2, COL6A1, COLEC11, COLQ, COMT, COPE, COPZ1, COQ2, COQ8B, CORO1A, COX15, COX8C, CPNE4, CPNE5, CPPED1, CPS1, CPSF3, CPXM2, CREB1, CREB3L4, CREBL2, CREG1, CRTAC1, CRTAM, CSF2RA, CSF2RB, CSNK1A1, CSNK1G2, CSRNP2, CSTPP1, CTNNA3, CTSE, CTSH, CTSS, CUTC, CWC22, CX3CR1, CXCR6, CXorf65, CYB5R3, CYP11B2, CYTH3, DAG1, DAPK3, DAPP1, DCAF15, DCBLD1, DCHS1, DCLRE1A, DCTN1, DDAH1, DDI2, DDX17, DDX50, DEDD, DEFB124, DENND2A, DEPTOR, DERA, DGCR2, DHPS, DHRS13, DHX37, DIPK1B, DMAC2, DMRTC2, DMWD, DNAAF5, DNAAF6, DNAH8, DNAJB1, DNAJB7, DNAJC5B, DNASE1L1, DOCK10, DOCK2, DOCK5, DOCK8, DOT1L, DPEP2, DPP6, DPPA4, DRAM2, DSG4, DSPP, DST, DTD1, DUSP18, DUSP22, DUSP23, DUSP28, DUSP4, DYNC1H1, DZIP1, EBI3, ECHDC3, EDC3, EDN1, EEF1B2, EEFSEC, EID1, ELOA2, EMB, EMC10, ENDOV, ENPP7, EPB41L3, EPN2, EPS15L1, ERCC6, ERCC8, ERF, ESCO1, ESPNL, ETV1, EVI2A, EVI2B, EVI5L, EXOC4, EXOC8, EXTL3, FAM124B, FAM204A, FAM24B, FAM53B, FAM78A, FASN, FBXO11, FBXW8, FCGR3B, FEM1A, FEM1C, FERMT2, FFAR4, FGD2, FGD3, FGD4, FGFR1, FGL2, FHAD1, FKBP8, FLOT2, FLRT3, FLT3, FMN1, FOXG1, FOXRED2, FRAT1, FRAT2, FSCN1, FSCN2, FUOM, FXYD7, FYB1, FZR1, G6PC3, GABRR1, GABRR3, GAL3ST2, GAMT, GAP43, GAPDH, GAPT, GARIN2, GBGT1, GCA, GDAP2, GGA3, GGT7, GGTA1, GHITM, GID8, GIMAP1, GIMAP2, GIMAP4, GIMAP6, GIMAP7, GIMAP8, GIPC1, GJB3, GJB4, GLB1L, GLG1, GLIPR1L1, GLYR1, GMEB2, GMFG, GNG10, GNG12, GNRH2, GPA33, GPR137, GPR160, GPR34, GPR45, GPR65, GPRIN3, GRAMD2A, GRB14, GRHL2, GRIA3, GRIK5, GRK7, GRM6, GSDMC, GSTA3, GSTCD, GSTO1, GTF2F1, GTF2I, GYS1, GZMA, GZMK, H1-0, H3-3B, HACL2, HAPLN4, HCK, HCLS1, HENMT1, HESX1, HHEX, HIVEP2, HLA-DMB, HLA-DQB1, HLA-DRA, HLA-DRB1, HLA-DRB4, HOPX, HOXB13, HOXC10, HPS1, HPS5, HPSE, HSD11B1L, HSPA13, HSPBAP1, HYCC1, HYDIN, ICAM4, IDO1, IFNA13, IFNLR1, IFT25, IFT74, IGFALS, IGFBP2, IGFBP3, IGFBP5, IGSF6, IGSF8, IKZF5, IL10RA, IL15, IL16, IL18, IL1RAP, IL21, IL6R, IL9, INPP5D, INTS1, INTS15, INTS9, IRAG2, IRF5, IRF8, ITGA9, ITGAL, ITGB8, ITSN2, JAG1, JUND, KANK1, KANSL3, KBTBD12, KCNE4, KCNJ5, KCNK6, KCNQ1, KCTD7, KDELR1, KDM4B, KEAP1, KHDRBS3, KHSRP, KIAA1671, KLF11, KLHL22, KLHL35, KLHL4, KLHL6, KLK15, KLRB1, KNG1, KRCC1, KREMEN2, KRT12, KRTAP1-3, KRTAP10-12, KRTAP3-1, KRTAP4-1, KRTAP4-2, KRTAP5-8, KRTAP9-4, LAG3, LAMTOR3, LARP1B, LAT2, LATS1, LCE1E, LCK, LCOR, LCP2, LILRB1, LILRB2, LIPA, LLGL2, LMF1, LONP1, LOXL2, LPAR5, LPCAT2, LPXN, LRFN3, LRP1, LRP1B, LRP5, LRRC4B, LRRC63, LSM11, LSM12, LSM14B, LSS, LST1, LTC4S, LTF, LTN1, LY75, LY86, LYPD1, LYSMD2, LYZL1, MAGI2, MAN1A1, MAP2K7, MAP3K19, MAP3K3, MAP3K8, MAPK1, MAPK8IP1, MAT1A, MBD3, MBNL2, MBOAT1, MCMBP, MCRS1, MED16, MGAT4A, MICB, MIDN, MIER2, MILR1, MLF2, MLLT1, MMP16, MNDA, MOB3B, MORC2, MOSPD3, MPEG1, MPP2, MRM1, MRPL33, MRPL4, MRPS16, MRPS17, MRPS21, MS4A6A, MSANTD4, MSLN, MT3, MTA1, MTAP, MTOR, MTX3, MVB12A, MVK, MYL2, MYLIP, MYO1A, MYO9B, MYOZ3, MYSM1, NAAA, NAB2, NABP1, NACC1, NAP1L1, NAPA, NAXD, NCKAP1L, NCOA4, NCOR2, NDUFB7, NEBL, NES, NEUROG1, NFAM1, NFKBIL1, NKX2-5, NLK, NLRP2, NME8, NOBOX, NOC4L, NOL12, NOS2, NOTCH3, NPHP4, NPHS2, NPM3, NPPC, NPRL3, NR1H2, NR2F6, NRBP1, NRG1, NRROS, NT5C2, NUCB1, NUDT14, NUP62CL, NXPH4, OGFR, OLFM2, OMA1, OR1F1, OR1J2, OR3A3, OR51I2, OR6A2, OR8B8, OSBP2, OSBPL8, OTULINL, P2RX3, P2RY1, P2RY13, PABIR2, PABPC3, PABPC4, PAK4, PALD1, PALM2AKAP2, PARG, PATZ1, PBX2, PCDH1, PCDH9, PCDHAC1, PCDHB3, PCDHGA11, PCDHGA3, PCDHGC3, PCED1B, PCNX2, PCYT1A, PDE4A, PDE4D, PDE7B, PDILT, PDK2, PDSS2, PDZD2, PEMT, PER2, PERM1, PFN4, PHETA1, PHF21A, PIANP, PIGU, PIK3R2, PIK3R5, PILRA, PIP4K2B, PIP5K1C, PITPNM2, PJA2, PKD1, PKDREJ, PKP1, PLCG1, PLD3, PLEKHA1, PLEKHA5, PLEKHG1, PLEKHS1, PLIN5, PLK2, PLOD2, PLPPR2, PLPPR5, PLXDC2, PNMA2, PNPLA2, PNPLA3, PNPLA6, POLR2J3, POLR3GL, POM121, POMT2, POPDC1, POPDC2, PORCN, POU6F1, PPA1, PPME1, PPP1R15A, PPP2CB, PPP2R1A, PPP2R5B, PPP3CC, PPP4R3C, PPP5C, PPT1, PRAC2, PRDM11, PRKACA, PRKAR1B, PRKD2, PRKX, PRMT1, PRPF6, PRR16, PRR5-ARHGAP8, PRR7, PRSS27, PSG1, PSMB2, PSTPIP1, PTAFR, PTER, PTH2, PTMS, PTPN11, PTPRC, PTPRG, PTPRS, PWP2, PXN, PXYLP1, PYCARD, PYHIN1, PZP, QTRT1, R3HCC1, R3HDM4, RAB11B, RAB11FIP1, RAB21, RAB24, RAB31, RAB40AL, RABAC1, RABGAP1L, RAD23A, RANBP3, RAPGEF6, RARA, RASA3, RASSF8, RAVER1, RBBP9, RBM22, RBM42, RC3H1, RCC1L, RCSD1, RELA, RGL4, RGS10, RGS18, RHCE, RHD, RHOBTB1, RHOBTB3, RHOJ, RIBC1, RILPL1, RIMS4, RIN2, RIPK3, RNF125, RNF126, RNF166, RNF180, RNF183, RNF208, RNF212B, RNF215, RNF216, RNF24, RNF6, RORA, ROS1, RPGRIP1, RPL22, RPL23, RPL24, RPL34, RPL37, RPS12, RPS13, RPS20, RPS24, RPS25, RPS27, RPS3A, RPS4X, RPS6, RPS6KA1, RPS7, RPUSD1, RRP1, RSRC2, RTKN, RTN4, RUSF1, RXRB, RYR1, S1PR2, SAMD3, SAMD4A, SAMD4B, SAMSN1, SASH3, SATB2, SBF2, SCAF1, SCAMP4, SCAMP5, SCAP, SCART1, SCIN, SCYL2, SDC3, SEC16B, SEC61A1, SELENOP, SELP, SEMA4D, SEMA6D, SERPINB4, SETMAR, SFN, SFR1, SFSWAP, SFTPD, SFXN2, SGMS1, SGTA, SH3GL1, SHC4, SHISA4, SHLD2, SHTN1, SIN3B, SIPA1L3, SIRT1, SIX3, SLA2, SLAMF1, SLAMF6, SLAMF7, SLC17A1, SLC23A2, SLC25A3, SLC27A5, SLC29A3, SLC30A1, SLC35A4, SLC35G1, SLC39A11, SLC3A2, SLC46A3, SLC6A11, SLC6A16, SLC7A7, SLC9A2, SLCO1B3, SLITRK3, SMCO4, SMG7, SMIM29, SMIM7, SMNDC1, SMO, SMPD2, SMTN, SNAI3, SNAPC2, SNCA, SNRNP70, SNX21, SOFU1, SORL1, SOX21, SPATA6, SPATC1, SPATS1, SPIB, SPP2, SPPL2B, SPR, SPRED1, SPRED2, SPRY1, SPRY2, SPRY4, SPTBN4, SRC, SREBF2, SRF, SS18L2, SSBP2, SSH2, SSTR3, ST6GALNAC2, ST8SIA4, STAC3, STAMBPL1, STAT5A, STK17A, STK24, STMN3, STPG4, STRN4, STX4, SUGP1, SUGP2, SUPT5H, SUPT6H, SVBP, SYK, SYNGR2, SYNGR4, TAF1B, TAF5, TAFA1, TAGAP, TASL, TATDN2, TBC1D12, TBC1D17, TBKBP1, TBXAS1, TCAIM, TCF3, TCL1A, TECTA, TEF, TEKT1, TEKTL1, TENM1, TENT5C, TESK2, TFEC, TGFB1I1, TGFB2, TGM2, TGM7, THEMIS, TIMD4, TIMM22, TIMM44, TIMP3, TIPE2, TLCD3A, TLE5, TLR1, TLR5, TLR6, TLR7, TLR8, TM6SF1, TM6SF2, TMC2, TMC6, TMED1, TMEM106A, TMEM108, TMEM115, TMEM134, TMEM14B, TMEM14C, TMEM161A, TMEM178A, TMEM222, TMEM225B, TMEM238L, TMEM243, TMEM256, TMEM259, TMEM26, TMEM51, TMEM52, TMEM52B, TMEM59, TMEM59L, TNC, TNFAIP6, TNFRSF19, TNFRSF8, TNFSF8, TNKS, TOPORS, TOR4A, TPCN2, TPT1, TRAF3IP3, TRAPPC12, TRAPPC5, TRAT1, TRDMT1, TREM2, TRIB2, TRIM9, TRIR, TRMT61A, TRMT61B, TRMU, TRPC4AP, TRPM2, TSKU, TSLIG3C, TSPAN5, TSSK6, TTC16, TTC32, TUBA4B, TUBGCP2, TUG1, TUSC1, TYR, TYROBP, TYSND1, TZMP1, U2AF1L4, U2AF2, UBA1, UBC, UBE3B, UBL7, UBOX5, UFM1, UGT3A1, ULK1, UNK, UPF1, UPK3A, UQCC6, USH1C, USP10, USP11, USP42, USP5, UTS2B, VAMP2, VAV1, VAV2, VEGFA, VGLL4, VIT, VN1R1, VNN1, VPS26A, VPS45, VPS8, VRTN, VSIG10, VSIR, VTI1A, WAPL, WBP1L, WDFY4, WDR1, WDR18, WDR59, WDR6, WDR83OS, WDR89, WEE1, WIZ, WNT2B, WNT5A, WNT6, XCL1, XXYLT1, XYLB, YIF1B, YJU2, YJU2B, YTHDF3, ZBTB21, ZBTB22, ZBTB45, ZC3H12B, ZC3H12D, ZC3H14, ZC3H18, ZC4H2, ZDHHC16, ZDHHC17, ZEB1, ZFAND3, ZFHX4, ZFP14, ZFP2, ZFPL1, ZFPM1, ZFR, ZFYVE9, ZHX3, ZNF124, ZNF14, ZNF142, ZNF148, ZNF160, ZNF185, ZNF254, ZNF316, ZNF317, ZNF358, ZNF383, ZNF395, ZNF414, ZNF416, ZNF44, ZNF441, ZNF442, ZNF461, ZNF480, ZNF485, ZNF487, ZNF491, ZNF516, ZNF532, ZNF555, ZNF558, ZNF565, ZNF569, ZNF570, ZNF585B, ZNF595, ZNF619, ZNF625, ZNF653, ZNF71, ZNF777, ZNF780A, ZNF780B, ZNF793, ZNF800, ZNF827, ZNF84, ZNRF2, ZSCAN23, ZSCAN30, ZXDC, ZYX

Column: MOL2-14-2727-s002.xlsx-TMB_2_group_-_High_vs_median_an-Gene_Symbol
Caption: samples. Noteworthy, a number of DLX genes (DLX1, DLX2, and DLX5; Tables S6 and **S7**)  Table S7. Genelist of glioblastoma and chromosome localization  Click here for additional data file
Genes (318): AADAC, AADACL2, ABCF3, ABHD16B, ACACA, ACSBG2, ACSM2B, ACTN3, ADAMTSL5, ADGRG2, AGTR2, AHSG, AK7, ALG6, ALOX15, ALOXE3, ANKDD1A, ANKRD31, ANKRD60, ANKS1A, ANKS6, AP4E1, APELA, AQP2, ARG1, AS3MT, ASTE1, ASXL3, ATAD3C, ATP2A1, ATPAF1, AVPR1A, B3GALNT1, B9D2, BEND7, BMP8A, BNC1, BRS3, C10orf67, C17orf67, C19orf25, C1QTNF7, C1QTNF9, C1orf21, C20orf202, C2orf92, C8orf74, C9orf152, C9orf57, CACNA2D1, CACNG1, CASR, CCDC116, CCDC148, CCDC182, CCDC191, CCDC40, CCL21, CCNB2, CDAN1, CDH11, CDHR5, CEACAM6, CFAP43, CFAP57, CHRD, CILP, CILP2, CLCNKB, CLDN1, CLEC2D, COL4A3, COMP, COX17, CPED1, CRYGA, CSH2, CSHL1, CST9L, CSTF3, CSTL1, CTRL, CXXC5, CYP3A7-CYP3A51P, CYS1, DACH1, DBNL, DCAF11, DHCR24, DHODH, DLX1, DLX2, DLX5, DNAH10, DOHH, DONSON, DORIP1, DPT, DRD4, DSP, DUOXA1, DYNLT2B, DZIP1L, EAPP, EBF1, EFNA3, EIF2B3, EIF4G1, ELOVL3, ELP2, EML1, EPN3, F12, FAM120AOS, FAM227B, FASTKD3, FBXL22, FBXO16, FBXO34, FBXO39, FGF23, FGF7, FGG, FOXD4, FRMD6, FSTL5, FYRD1, G6PC2, GABARAP, GADD45A, GALR1, GAS2, GGPS1, GGT1, GLTPD2, GNA14, GNGT1, GNPAT, GPR141, GPR87, GPX3, GSTA3, H4C13, H4C2, H4C9, HAND2, HEATR1, HIVEP1, HLA-DQB2, HMCES, HOXB13, HOXC12, HPDL, HS1BP3, HS2ST1, HSD11B2, HSPH1, HYPK, IFNA4, IFNB1, IGF1, IL5, ILRUN, INSL6, IRF2BP2, IRGC, ITGB3BP, KANK1, KANK4, KCNG4, KDM8, KERA, KHDC1L, KIF9, KLHL31, KMT2B, KRT14, KRT84, LAMTOR1, LHB, LHX8, LMTK2, LPCAT1, LRRC31, LRRC38, LYPD5, MAB21L4, MATN3, MBIP, MBL2, MC4R, MCF2L2, MDGA1, MEIOB, MIDEAS, MIOX, MKRN1, MKX, MPZL3, MRE11, MRPL24, MSH2, MTCH1, MTHFD1L, MTMR2, MUC7, MVD, MYCN, NCBP3, NCKIPSD, NDUFS6, NECTIN4, NELL1, NKX2-1, NLGN3, NPW, NYX, ODR4, OR14J1, OR2H2, OR2J2, OR2L2, OR3A3, OTOP2, P2RY1, PABIR2, PARK7, PARP11, PDE10A, PGM5, PHLDB3, PIK3CB, PLA2G2F, PLEKHS1, PNLIPRP1, PPIL3, PPP1R14D, PRMT2, PRODH2, PRPH2, PRR32, PRTN3, PTEN, PYY, RAP1A, RBMX2, RERE, RGL3, RIIAD1, RIMBP2, RPS12, RRP1, RUVBL1, SACK1B, SDR16C5, SEMG1, SETD4, SF3A3, SHC3, SHROOM4, SIGLEC5, SLC10A2, SLC13A1, SLC22A31, SLC27A3, SLC34A1, SLC35G2, SLC5A10, SLITRK6, SMAD7, SMC1B, SMYD2, SNX1, SNX4, SOBP, SOX30, SPATA7, STATH, STK31, STYX, SUCNR1, SYNE4, TAL2, TAS2R3, TAX1BP3, TBCE, TCF21, TENM3, TFAP2A, TIMM10, TMED6, TMEM119, TMEM176B, TMEM68, TMEM9, TNP1, TOGARAM1, TP53AIP1, TRIM4, TRIP11, TTC39C, UBA5, UBL4B, UBP1, UNC93A, UPK2, VIT, VRTN, WFDC5, XYLB, YBEY, ZBTB11, ZNF280A, ZNF503, ZNF775, ZNF808, ZNF865, ZSCAN20
